Paper: PMC9244088
Gene lists read by software from the paper's tables and supplementary files (Rummagene). Names were converted to human gene symbols, whatever the organism studied; row order is not kept.

Column: 10875_2022_1289_MOESM2_ESM.xlsx-Tables_1-8_amalgamated-Genetic_defect
Caption: Supplementary file2 (XLSX 93 kb)
Genes (343): IKZF3, IRAK4, TLR3, AP1S3, STN1, RBCK1, NFAT5, IL17F, ELANE, IFNAR2, RPSA, POLR3A, MCM10, IL23R, POLD1, IRF7, CARD9, OAS1, FASLG, ICOSLG, RIPK1, RAD51C, RNASEH2B, PSMB8, FCHO1, ARPC1B, RELA, PIK3R1, JAK3, TP53, STAT2, RTEL1, CIB1, IRF4, PIK3CG, AIRE, FCN3, SPI1, IL18BP, HYOU1, POLR3F, IL7R, FPR1, TBX21, GATA2, STAT1, DKC1, TET2, IL17RA, ATM, IL6ST, TLR8, DNASE2, RELB, TBK1, CTSC, SAMD9L, NLRP3, CTNNBL1, ITCH, PSENEN, SLX4, TCN2, LAT, RHOG, RFWD3, CD55, FANCG, PMS2, NBAS, CFH, ERCC6L2, DNASE1L3, PARN, GFI1, HCK, CASP10, TNFSF12, REL, MAD2L2, CDC42, FNIP1, BLNK, C7, USP18, EFL1, NLRP1, C2orf69, IRF2BP2, FOXN1, PSMB9, NFKB2, MYD88, TAP1, DEF6, FANCF, IRAK1, POU2AF1, CD247, RNASEH2C, SLC46A1, TRNT1, SP110, CD79B, MRTFA, C5, DBR1, AK2, TICAM1, SLC35C1, CD19, PTPRC, C8B, MAP3K14, RASGRP1, NFE2L2, CLPB, JAGN1, MSN, PGM3, LCP2, COPA, MAN2B2, GINS1, TNFRSF9, KDM6A, CTPS1, IL12RB1, SLC37A4, CDCA7, SMARCD2, C1QA, IFIH1, CHUK, ICOS, IRF8, CEBPE, IL2RB, BACH2, SAMHD1, TIRAP, FAT4, BRIP1, CTLA4, TMC6, PDCD1, SYK, SERPING1, IRF3, WRAP53, HELLS, POLE2, G6PD, TRAF3, ZNFX1, FAAP24, CYBB, MAPK8, XRCC2, CCBE1, SRP54, TGFBR1, TNFRSF11A, CD59, IKZF2, CD3D, C1S, TNFSF13, RAG2, CFTR, SBDS, PIK3CD, DIAPH1, C9, CLCN7, SEC61A1, SAMD9, NHP2, POLA1, RORC, ERCC4, CSF2RB, WAS, COPG1, C3, RANBP2, IGLL1, MYSM1, ITGB2, TMC8, IL2RA, HAX1, WIPF1, ACTB, CSF3R, ALPI, IL12RB2, TNFAIP3, FERMT3, FANCM, RNF168, CRACR2A, SOCS1, IFNGR1, CFP, NOS2, TNFSF11, IFNAR1, TRIM22, LSM11, ACD, FANCL, BCL11B, CD79A, CD46, ATP6AP1, LRBA, IFNG, NHEJ1, C1QB, SMARCAL1, TYK2, OTULIN, IRF9, STX11, PRF1, STAT3, RAC2, TERT, USB1, IFNGR2, FOXP3, ZNF341, ADA2, RAD51, TBX1, CASP8, PRKCD, UNC13D, CXCR2, UBE2T, STIM1, ACP5, TFRC, CD81, PAX1, ELF4, ISG15, NLRP12, NFKB1, LIG1, ITPKB, SRP72, POLE, MAGT1, FANCE, TINF2, C8A, CFB, C1QC, SPPL2A, C1R, TNFRSF4, RFX5, SKIC2, JAK1, CARMIL2, PEPD, IL2RG, LAMTOR2, CR2, FANCI, CTC1, C6, TCIRG1, HAVCR2, NCSTN, PTEN, MECOM, MTHFD1, PALB2, TLR7, WDR1, MASP2, TGFBR2, CARD11, NSMCE3, IL6R, CYBC1, CFI, CXCR4, LYST, TRAF3IP2, AP3D1, RNASEH2A, POLR3C, SLC39A7, EXTL3, IKBKG, BRCA2, DNMT3B, IL17RC, FANCC, THBD, CD28, G6PC3, RAG1, APOL1, SNX10, UNC93B1, ATAD3A, SH3KBP1, ADA, DNAJC21, IKZF1, TOP2B, TGFB1, STING1, FANCA, STXBP2, FANCD2, DCLRE1C, ZBTB24, CFD, RNF31, FANCB, PLEKHM1, POLD2, SASH3, BRCA1, OSTM1, SLC7A7, PSMG2, ADAR, IKBKB, NOP10, KMT2A, ARHGEF1, VPS13B, FERMT1, C8G, C2, FCGR3A
